Paper: PMC8358796
Gene lists read by software from the paper's tables and supplementary files (Rummagene). Names were converted to human gene symbols, whatever the organism studied; row order is not kept.

Column: Table_1.docx-0-Gene
Caption: and/or monogenic (isolated or syndromic) diabetic forms or associated with T2D and glucose metabolism (**Table S1**)  Click here for additional data file
Genes (131): GRK5, PEPD, PTEN, FXN, LEPR, IRS1, SIX3, SOX9, PPARG, DMPK, MNX1, GLIS3, TRIM32, NEUROD1, HIP1, STAT3, LMNA, LAMA1, KLF11, SRR, CDKN2B, ABCC8, BLK, ISL1, PLAGL1, PPP1R3A, KCNQ1, ELP1, SGCG, TTC8, FOXA1, SPRY2, CISD2, WFS1, GLP1R, LPP, PCSK1, WRN, SPINK1, CIDEC, CEL, PAX6, IGF1, MADD, ADCY5, EIF2AK3, UCP2, SOD2, HK1, SLC19A2, G6PC2, CEP290, SIRT1, PLIN1, GATA4, AGPAT2, HLA-B, SLC2A2, RFX6, SREBF1, THADA, PAX4, GATA6, CDKN2A, MAFB, GIPR, ANK1, DCAF17, PTF1A, SLC29A3, NOTCH2, AIRE, FTO, HHEX, IGF2, PIK3CA, PIK3R1, AKT2, LEP, NEUROG3, GRB10, POMC, IL2RA, KL, KCNJ11, HMGA2, MAPK8IP1, SH2B1, GCKR, CAV1, MTNR1B, FOXA3, CFTR, IDE, ARL6, FN3K, PDX1, VEGFA, GCK, LMNB2, TBC1D4, PCNT, GLUD1, KANK1, GPC6, PON1, HNF1A, ADRA2A, TCF7L2, ERAP2, ALMS1, INSR, BSCL2, HFE, FOXA2, HNF1B, SLC16A1, IER3IP1, HADH, BCL2, ZFP57, MC4R, SLC30A8, BCL11A, MYT1, ATM, SOX2, FOXP3, CCNQ, INS, PTPRD
